Paper: PMC5881766
Source: Rummagene, which extracts columns of genes from supplementary tables. Genes are given as human symbols even where the study used another organism, and not in the table's order.

Column: ijmm-41-06-3537.nxml--DEG
Caption: in which the expression levels of DEmRNAs were co-expressed with DElncRNAs are listed in **Table V**  DElncRNA-nearby DEmRNA pairs in which DEmRNAs are co-expressed with DElncRNAsDGAT2KCNS1PI3SLPILGALSLALPL
Genes (29): ABCA1, ABCG1, ADM, BTNL8, CCNJL, CD177, CRISPLD2, FOLR3, HCAR2, HIP1, HLX, HSPA1A, IL1B, KAZN, KCNS1, KREMEN1, KRT23, LGALSL, LRG1, MAK, MANSC1, NLRP6, OSM, PADI2, PI3, REM2, RUBCNL, SOCS3, TGFA

Column: ijmm-41-06-3537.nxml--Count
Genes (60): ACSS1, ALDOA, APMAP, ATP7B, BEST3, BOLA2B, C9orf50, CCDC70, CCHCR1, CCR1, CDSN, CLEC12B, CLEC2A, CLEC9A, CORO1A, CR2, CYP4A22, DGAT2, DHRS12, DNALI1, DOC2A, ERV3-1, EWSR1, FIMP1, GAL3ST1, GDPD3, GNL2, HEATR4, HLA-C, KCNS1, LOC441239, MAPK3, PI3, PLCG2, POU5F1, PPP4C, PRKCQ, PSORS1C1, PSORS1C2, RC3H1, RHBDD3, RIOX1, RNLS, SEC14L2, SEC14L3, SEC14L6, SEMG1, SEMG2, SERPINC1, SLPI, SLX1A, SMYD1, SNIP1, SULT1A3, TBX6, TLCD3B, WFDC12, WFDC5, ZBTB37, ZNF117

Column: ijmm-41-06-3537.nxml--mRNA
Genes (31): ALPL, ANXA3, CMIP, CST7, CYP4Z1, E2F6, ETV3, GALNT3, GATA5, INO80E, KLRF2, KREMEN1, LGALSL, LRRC10, MOGAT2, NOAZFP, NTMT1, NUMB, PFKFB3, PTEN, RGPD2, SF3A1, SOD2, STIM2, STK4, TNFAIP3, TOPAZ1, WDFY2, XCR1, ZC3H12A, ZNF138

Column: ijmm-41-06-3537.nxml--DEmRNA_D
Genes (6): ALPL, DGAT2, KCNS1, LGALSL, PI3, SLPI
